Source: Rummagene, which extracts columns of genes from supplementary tables. Genes are given as human symbols even where the study used another organism, and not in the table's order.

Genes (5): ATF3 DDIT3 ELOVL6 PPIA SCD
Column: CAS-109-1110-s001.docx-0-Name
Caption: Single (TAKARA) using SYBR green as a fluorophore. PCR primers were listed in Table **S1**  Click here for additional data file

Paper: PMC5891190
